Source: Rummagene, which extracts columns of genes from supplementary tables. Genes are given as human symbols even where the study used another organism, and not in the table's order.

Genes (19): BSN CXCR1 DAB1 DLK1 GABRB3 MCF2L2 OPCML PAX2 PDCD1 PDX1 POLD3 RALGAPA1 SCN4B TAS1R3 TCL1B TEAD1 THBS2 TMEM26 TTC21A
Column: 13148_2024_1690_MOESM1_ESM.docx-5-Supplementary_Table_S4_Epigenome-wide_association_study_showing_differentially_methylated_position_in_patients_with_poor_stroke_outcome_2; 13148_2024_1690_MOESM1_ESM.docx-6-Supplementary_Table_S5_Differentially_methylated_cellular_types_in_CpG_candidates_obtained_in_the_discovery_study_2; 13148_2024_1690_MOESM1_ESM.docx-7-Supplementary_Table_S6_Interaction_between_stroke_etiology_and_outcome_at_3_months_after_stroke_in_the_CpG_candidates_obtained_in_the_discovery_study_2

Genes (27): APEH B3GNT5 CAMK2N1 COMMD3 CPNE4 CXCR1 DLK1 DLL1 FREM1 GABRB3 GLUL GORASP1 IER2 INSM2 LTBP2 OMA1 OPCML PDCD1 PDX1 POLD3 SCN4B SLF2 TAS1R3 TCL1B TEAD1 THBS2 TMEM26
Column: 13148_2024_1690_MOESM1_ESM.docx-5-Supplementary_Table_S4_Epigenome-wide_association_study_showing_differentially_methylated_position_in_patients_with_poor_stroke_outcome_4

Genes (5): CENPM GABRB3 PDX1 POLD3 THBS2
Column: 13148_2024_1690_MOESM1_ESM.docx-8-Supplementary_Table_S7_Differentially_methylated_positions_associated_with_stroke_outcome_in_the_Meta-Analysis_Study_2

Genes (8): ADAMTS2 CAMK2N1 GABRB3 IER2 LHX1 PDX1 POLD3 THBS2
Column: 13148_2024_1690_MOESM1_ESM.docx-8-Supplementary_Table_S7_Differentially_methylated_positions_associated_with_stroke_outcome_in_the_Meta-Analysis_Study_4

Genes (5): ABI3 ALLC ALOX12 HOXA5 ZFP57
Column: 13148_2024_1690_MOESM1_ESM.docx-10-Supplementary_Table_S9_Differentially_Methylated_regions_in_patients_with_poor_outcome_3

Paper: PMC11155152
